Gene lists read by software from the paper's tables and supplementary files (Rummagene). Names were converted to human gene symbols, whatever the organism studied; row order is not kept.

Genes (6): ACE, IL10, IL6, NAMPT, SCGB1A1, SFTPB
Column: main.nxml--Unnamed_0
Caption: focuses on the features of genetic case-control design as illustrated by studies in ALI. **Table 2**  Summary of published genetic epidemiology studies in acute lung injury/acute respiratory distress syndromeCandidate geneACECC16IL-6IL-10MBL-2MLCKPBEFSFTPBTNF-α and TNF-βVGEF

Paper: PMC2703471
